Paper: PMC9844649
Gene lists read by software from the paper's tables and supplementary files (Rummagene). Names were converted to human gene symbols, whatever the organism studied; row order is not kept.

Column: CAM4-12-949.nxml--Name
Caption: of CytoHubba plugin were shown in Figure 4B. According to MCC scores, the top **1**  MCC rank of three gene listsASPMPLK1CENPFCEP55CDCA8CLSPNADH1BMYOCALDH1A2AOX1TOP2AKIF2CKIF20ANDC80CCNB1RRM2CCNB2DLGAP5TTKMAD2L1CENPECDC20MKI67BIRC5CENPACDC6MCM10MCM5MCM3DTLCDC7ORC1GINS2POLE2TPX2WDHD1CDK2NCAPHGINS3
Genes (39): ADH1B ALDH1A2 AOX1 ASPM BIRC5 CCNB1 CCNB2 CDC20 CDC6 CDC7 CDCA8 CDK2 CENPA CENPE CENPF CEP55 CLSPN DLGAP5 DTL GINS2 GINS3 KIF20A KIF2C MAD2L1 MCM10 MCM3 MCM5 MKI67 MYOC NCAPH NDC80 ORC1 PLK1 POLE2 RRM2 TOP2A TPX2 TTK WDHD1
